Paper: PMC12358271
Gene lists read by software from the paper's tables and supplementary files (Rummagene). Names were converted to human gene symbols, whatever the organism studied; row order is not kept.

Column: fphar-16-1653702.nxml-TABLE_2-Unnamed_0
Genes (67): ABL1, AKT1, AKT3, ALK, ATM, AURKA, BMX, BRAF, CDK16, CDK4, CDK5, CHEK2, CSK, CSNK1E, CSNK2A1, DYRK1B, EGFR, EIF2AK2, EPHB1, FES, FGFR1, FGFR4, FLT3, GRK6, GSK3B, IGF1R, KIT, LCK, LYN, MAP2K1, MAP2K3, MAP3K11, MAP3K5, MAPK12, MET, MKNK2, MTOR, NEK6, PAK2, PDGFRB, PDK1, PDPK1, PHKG1, PKN1, PLK1, PRKAA2, PRKAR2B, PRKCA, PRKCD, PRKCQ, PRKCZ, PRKD1, PRKDC, PTK2, PTK6, RAF1, RPS6KA3, RPS6KA4, SGK2, SYK, TBK1, TEC, TESK1, TGFBR1, TGFBR2, VAV2, ZAP70

Column: Table1.docx-12-MYO3A_MYO3_alpha
Genes (6): ERN2, PLK3, PLK4, SYK, ULK3, WNK1
